Paper: PMC9883534
Gene lists read by software from the paper's tables and supplementary files (Rummagene). Names were converted to human gene symbols, whatever the organism studied; row order is not kept.

Column: CAM4-12-1972-s013.xlsx-Table_S10-Table_S10_Details_of_P_LP_variants_of_28_reporting_cancer_genes_in_ACMG
Caption: 1491 participants is 1.54% (23/1491) for 28 reporting cancer genes in ACMG‐AMP guideline (Table **S10**)  Table S10  Click here for additional data file
Genes (6): BRCA2, MSH2, MSH6, MUTYH, PTEN, TSC2

Column: CAM4-12-1972-s007.xlsx-Table_S6-Table_S6_Details_of_variants_with_no_ClinVar_data_and_CADD_score_30_in_coding_areas_of_724_cancer-related_genes
Caption: variants with no ClinVar data which we consider as possible pathogenic (PP) variants (Table **S6**)  Table S6  Click here for additional data file
Genes (150): ABCB1, ABCB11, ACVR2A, ADGRB1, ALK, ARAF, ARHGEF12, ARID1A, ATR, BCLAF1, BRAF, CACNA1A, CACNA1D, CD70, CEBPA, CHD2, CHD4, CHD8, CLTCL1, CNBD1, COL5A1, COL7A1, CREB3L3, CRNKL1, CTNND1, CUX1, CYP2C8, DCC, DGCR8, DIS3, DMD, DNAJB1, DNMT3A, EBF1, EIF3E, EML4, ENPEP, EP300, EPAS1, EPHA2, EPS15, ERCC5, FAM135B, FAM174B, FAM186A, FANCI, FANCL, FAT1, FAT2, FAT4, FBLN1, FGFR4, FLT4, FN1, GABRA6, GMPS, GNAS, GTF2I, HERC2, HGF, HMBS, HOXA11, HOXD13, HSP90AB1, HSPG2, IL6ST, INO80, INPPL1, KAT6A, KAT6B, KDM5A, KDR, KEL, KIF1A, KIF5B, KMT2C, KMT2D, LPP, LRIG3, LRP1B, LY75-CD302, MACF1, MCM3AP, MYH9, MYO5A, NBEA, NCOR1, NCOR2, NIN, NKTR, NPRL2, NRP1, NUMA1, NUP133, NUP214, PABPC1, PARP4, PBRM1, PDGFRB, PDPR, PDS5B, PEG3, PIK3CB, PIK3CG, PIK3R2, PLAG1, POLH, POLQ, PRDM1, PRDM9, PREX2, PRR14, PTPN13, PTPRD, RALGDS, RANBP2, RBFOX1, RGL3, RGPD3, RHPN2, RNF213, RNF43, RRAGC, SCAF4, SETD1B, SGK1, SH2B3, SLC25A13, SMAD2, SOX17, SPTA1, SPTAN1, SUSD2, SUZ12, TBX3, TCF7L2, TET2, TGFBR2, TNC, TRIM49C, UBR5, USP6, WNK2, WNK4, XPC, ZBTB20, ZFHX3, ZNF165, ZNF208, ZNF721

Column: CAM4-12-1972-s012.xlsx-Table_S2-Unnamed_5
Caption: validation were designed using Primer3 software. The PCR primers used are shown in Table **S2**  Table S2  Click here for additional data file
Genes (28): APOB, ATM, BLM, BRIP1, CDC73, DNMT3A, EGFR, ERCC5, FANCA, FANCD2, GBA1, GJB2, JAK2, LZTR1, MPL, MSH3, MSH6, MUTYH, NOTCH1, PRSS1, RAD51C, RET, SBDS, SERPINA1, SLC25A13, TGFBR2, U2AF1, WRN

Column: CAM4-12-1972-s002.xlsx-second_sheet-Unnamed_5
Caption: (Table S12). Summary and details of rare SVs in subgroups are shown on Table **S13**  Table S13  Click here for additional data file
Genes (110): ABCB1, ABI1, ABL2, AKT3, ALK, ARHGAP35, ARHGEF10, ATG7, ATRX, BCLAF1, BIRC6, BLM, BMPR1A, BMPR2, BRIP1, BTG2, CACNA1A, CACNA1D, CAMTA1, CARD11, CBFA2T3, CCND3, CDC73, CDH10, CHD4, CNBD1, CNOT9, CUX1, DACH1, DCC, DMD, DNMT3A, DOCK8, DOT1L, EGFR, EHD2, ERBB4, ESR1, ETV6, FAM186A, FANCI, FBXW7, FHIT, FLT4, FOXO1, FOXP1, GNAQ, GRIN2A, HUWE1, IFNAR1, IKZF1, JMJD1C, KDR, KIF1A, KLHL6, LPP, LRP1B, MAP2K1, MECOM, MET, MGA, MGMT, MSH2, MYO5A, NBEA, NFE2L2, NKTR, NOTCH1, NRG1, NUMA1, P2RY8, PAX5, PBRM1, PIK3R1, PIK3R2, POU2F2, PPP2R1A, PREX2, PRKCB, PTPN14, PTPRD, PTPRK, PTPRT, RAF1, RALGDS, RBFOX1, RGS7, RNF43, RNF6, RPS6KA3, RUNX1, SCAF4, SOS1, STAG2, STK11, SUFU, TAF1, TBL1XR1, TCF12, TET1, TRIM33, USP44, WNK2, ZBTB20, ZFHX3, ZNF208, ZNF429, ZNF721, ZNF750, ZNF814

Column: CAM4-12-1972-s002.xlsx-second_sheet-Unnamed_13
Caption: (Table S12). Summary and details of rare SVs in subgroups are shown on Table **S13**  Table S13  Click here for additional data file
Genes (271): ABCB1, ABI1, ABL1, ACVR1, ACVR2A, ADGRB1, AFF1, AFF3, ALK, APC, AR, ARHGAP35, ARHGEF10, ARHGEF10L, ARHGEF12, ARID1B, ARID2, ARID5B, ASXL1, ASXL2, ATG7, ATM, ATR, ATRX, ATXN3, BCL11B, BCL2, BCR, BIRC6, BLM, BMPR1A, BMPR2, BRAF, BRCA1, BRIP1, CACNA1A, CACNA1D, CAMTA1, CARD11, CASP8, CBFA2T3, CBL, CCDC6, CCND2, CD58, CDH1, CDK12, CHD2, CHD3, CLIP1, CLTC, CNBD1, COL5A1, CPEB3, CREBBP, CTNND1, CUX1, CYLD, DACH1, DCC, DDX3X, DDX6, DIAPH2, DIS3L2, DMD, DNAJB1, DNMT3A, DOCK8, DTX1, DUSP16, EEF1A1, EFTUD2, EGFR, EGR2, EHD2, EIF1AX, EIF3E, ELF4, ENPEP, EPAS1, EPCAM, EPHA3, EPHA7, ERBB4, ERCC2, ERCC4, ERG, EXT1, FAM135B, FAM174B, FAM186A, FANCA, FANCC, FANCD2, FANCI, FANCM, FAT1, FAT3, FBLN1, FBN2, FBXW7, FGFR2, FHIT, FLT3, FLT4, FN1, FOXP1, GNA11, GNAQ, GPC3, GRIN2A, GRIN2D, GTF2I, HERC2, HIP1, HNRNPA2B1, HOXA11, HSP90AA1, HUWE1, IFNGR1, IKZF1, IKZF3, INO80, JAK1, JAK2, JMJD1C, KANSL1, KDM5A, KDM5C, KEL, KLF5, KLHL6, KMT2C, KMT2D, LIFR, LPP, LRP1B, MACF1, MAML2, MAP2, MAP2K1, MAP2K7, MAP3K1, MAPK1, MARK2, MCM3AP, MDM4, MECOM, MET, MGA, MSH2, MSH3, MSH6, MSI2, MTOR, MYH11, MYH9, MYO5A, NBEA, NBN, NCOA1, NCOR2, NFATC2, NFE2L2, NOTCH1, NPEPPS, NRG1, NSD1, NT5C3A, NUMA1, NUP133, P2RY8, PABPC1, PAX5, PCMTD1, PDPR, PHF6, PIK3CB, PLAG1, PLCB4, PLCG1, PPM1D, PPP3CA, PPP6C, PREX2, PRKCB, PRRX1, PRSS1, PTPDC1, PTPN13, PTPN14, PTPRB, PTPRD, PTPRK, PTPRT, QKI, RABEP1, RAD51C, RAP1GDS1, RASA1, RB1, RBFOX1, RBFOX2, RBM39, RGL3, RGS7, RNF111, RNF213, RNF43, RNF6, RPS6KA3, RUNX1, RXRA, SCAF4, SDHAF2, SET, SETD2, SETDB1, SF3B1, SFMBT2, SH2D1A, SHOC2, SIRPA, SMARCA4, SOS1, SPEN, SPTA1, SPTAN1, SRGAP3, STAG2, STAT3, STAT6, STIL, STRN, TAF15, TBL1XR1, TCF12, TCF4, TCF7L2, TCIRG1, TEC, TERT, TET1, TFG, TGFBR2, TGIF1, TLR4, TNC, TNFAIP3, TP63, TRAF3, TRIM24, TRIM33, TRIM37, TSHR, UBE2D2, UBR5, VAV1, WNK2, WRN, WT1, ZBTB16, ZBTB20, ZFHX3, ZNF148, ZNF208, ZNF429, ZNF521, ZNF680, ZNF721, ZNRF3

Column: CAM4-12-1972-s002.xlsx-second_sheet-Unnamed_21
Caption: (Table S12). Summary and details of rare SVs in subgroups are shown on Table **S13**  Table S13  Click here for additional data file
Genes (404): ABCB11, ABI1, ABL1, ABL2, ACVR1, ACVR2A, ADGRB1, AFF1, AFF3, AKT3, ALK, APC, AR, ARHGAP35, ARHGEF10, ARHGEF10L, ARHGEF12, ARID1A, ARID1B, ARID2, ARID5B, ASXL1, ASXL2, ATF7IP, ATG7, ATM, ATR, ATRX, ATXN3, AXIN1, BCL11A, BCL11B, BCL2, BCL9, BCLAF1, BCOR, BIRC6, BMPR1A, BMPR2, BRAF, BRCA1, BRD4, BRIP1, BTG2, CACNA1A, CACNA1D, CAMTA1, CARD11, CASP8, CASZ1, CBFA2T3, CBFB, CBL, CCDC6, CCND1, CCND3, CD70, CDH1, CDH10, CDK12, CDKN1A, CHD2, CHD4, CHD8, CHEK2, CIITA, CLIP1, CLTC, CLTCL1, CNBD1, CNOT3, CNOT9, COL5A1, CPEB3, CR1, CREBBP, CRTC1, CTNNB1, CTNND1, CUL1, CUL3, CUX1, CYLD, CYP2C8, CYSLTR2, DACH1, DCC, DDB2, DDX3X, DDX6, DIAPH2, DICER1, DIS3L2, DMD, DNAJB1, DNMT3A, DOCK8, DOT1L, DROSHA, DTX1, DUSP16, EBF1, EEF1A1, EFTUD2, EGFR, EGR2, EHD2, EIF3E, ELF4, ELN, EML4, ENPEP, EP300, EPAS1, EPHA3, EPHA7, EPS15, ERBB2, ERBB3, ERBB4, ERCC1, ERCC3, ERCC4, ERG, ESR1, ESRRA, ETV4, ETV5, ETV6, EWSR1, EXT1, EZH2, FAM135B, FAM174B, FANCA, FANCC, FANCE, FANCI, FANCM, FAT1, FAT2, FAT3, FAT4, FBLN1, FBN2, FBXW7, FGFR1, FGFR2, FHIT, FLT3, FLT4, FOXO3, FOXP1, FUBP1, GABRA6, GMPS, GNA13, GNAQ, GPC3, GRIN2A, GTF2I, HERC2, HGF, HIP1, HLA-A, HNRNPA2B1, HOXA11, HUWE1, IDH1, IFNAR1, IFNGR1, IKZF1, IKZF3, IL6ST, IL7R, INO80, IRF2, ITK, JAK1, JAK2, JMJD1C, KANSL1, KAT6A, KAT6B, KDM3B, KDM5A, KDM6A, KIF1A, KLHL6, KMT2C, KRAS, LATS2, LIFR, LPP, LRP1B, LY75-CD302, MACF1, MALT1, MAML2, MAP2, MAP2K1, MAP2K4, MAP3K4, MAPK1, MARK2, MAX, MB21D2, MDM2, MECOM, MET, MGA, MGMT, MLH1, MLLT1, MLLT3, MSH2, MSH6, MSI2, MSN, MTOR, MUC6, MYH11, MYH9, MYO5A, NBEA, NBN, NCOA1, NCOA2, NCOR1, NCOR2, NF1, NF2, NFATC2, NFE2L2, NONO, NPEPPS, NRG1, NRK, NRP1, NSD1, NSD2, NTRK1, NTRK3, NUMA1, NUP133, NUP214, NUP93, P2RY8, PABPC1, PALB2, PARP4, PAX5, PBRM1, PCMTD1, PDPR, PDS5B, PEG3, PIK3CA, PIK3CB, PIK3CG, PIK3R1, PIK3R2, PLAG1, PLCB4, PML, PMS1, POLD1, POLE, POT1, PPP2R1A, PPP3CA, PPP6C, PRDM9, PREX2, PRKCB, PRKD2, PRSS1, PTCH1, PTEN, PTPDC1, PTPN11, PTPN13, PTPN14, PTPRB, PTPRC, PTPRD, PTPRK, PTPRT, RABEP1, RAC1, RAD51C, RALGDS, RAP1GDS1, RARA, RASA1, RB1, RBFOX1, RBFOX2, RBM39, RECQL, RECQL4, RFC1, RGL3, RGPD3, RGS7, RHEB, RHOA, RHPN2, RIPK1, RIT1, RNF111, RNF213, RNF43, RPL10, RPL22, RPS3A, RPS6KA3, RRAGC, RRAS2, RSPH10B2, RUNX1, RUNX1T1, RXRA, SCAF4, SDHA, SDHB, SDHC, SETBP1, SETD2, SFMBT2, SGK1, SHOC2, SIN3A, SLC25A13, SMAD3, SMAD4, SMARCA1, SMARCA4, SMO, SOHLH2, SOS1, SP140, SPEN, SPTA1, SPTAN1, SRGAP3, STAG2, STAT3, STAT6, STIL, STK11, SUFU, TAF1, TAF15, TBL1XR1, TCF12, TCF4, TCF7L2, TEC, TERT, TET2, TGFBR2, TGIF1, THRAP3, TLL1, TLR4, TMSB4X, TNC, TNFAIP3, TOP1, TOP2A, TP63, TRAF3, TRIM24, TRIM33, TRIM37, TRRAP, TSC1, TSHR, TXNIP, UBR5, USP9X, VAV1, WNK2, WRN, WT1, XPC, XPO1, ZBTB16, ZBTB20, ZBTB7B, ZEB1, ZFHX3, ZFX, ZMYM2, ZNF148, ZNF208, ZNF429, ZNF521, ZNF680, ZNF721, ZNF814, ZNF93, ZNRF3

Column: CAM4-12-1972-s009.xlsx-Table_S14-Unnamed_8
Caption: targeted genes, including three oncogenes, two tumor suppressor genes, and one biphase gene (Table **S14**)  Table S14  Click here for additional data file
Genes (5): GNA11, GNAQ, KMT2D, PTPRD, TNFAIP3

Column: CAM4-12-1972-s010.xlsx-Table_S8-Table_S8_Details_of_variants_with_no_ClinVar_data_and_CADD_score_30_in_non-coding_areas_of_724_cancer-related_genes
Caption: ≥30 are shown in the Table 1A. The detailed variants are shown in Tables **[Link]**  Table S8  Click here for additional data file
Genes (78): AJUBA, AKT3, ATF7IP, ATXN3, AXIN1, CBL, CCND3, CIC, CIITA, CNBD1, CNOT3, CREBBP, CRTC1, CSDE1, DGCR8, DIAPH2, DIS3, EFTUD2, ELANE, EP300, ERBB3, ERCC2, ESRRA, ETV4, FANCI, FBXW7, FGFR1, H3C2, HMBS, HNRNPA2B1, HTRA2, IDH1, IRF4, KEL, KMT2B, KRAS, LRP1B, MALT1, MCM3AP, MEN1, MLH1, MSH3, MTOR, MUTYH, NCOR1, NF1, NPM1, NRAS, NTRK1, PBRM1, PDS5B, PIK3CA, POLE, POLQ, PRKAR1A, PTPDC1, RABEP1, RANBP2, RB1, RECQL, RECQL4, RGL3, RPL22, SETDB1, SF1, SMARCA4, SMARCB1, SPTA1, STAG2, SUZ12, TAF15, TCIRG1, THRAP3, TMEM127, TRIM37, TRRAP, TSC1, U2AF2
